Paper: PMC12719507
Source: Rummagene, which extracts columns of genes from supplementary tables. Genes are given as human symbols even where the study used another organism, and not in the table's order.

Column: fmicb-16-1714794.nxml-Table_1-Sample
Genes (7): C2 C3 C4A C5 C6 CD1A CD4
